Paper: PMC12467984
Gene lists read by software from the paper's tables and supplementary files (Rummagene). Names were converted to human gene symbols, whatever the organism studied; row order is not kept.

Column: biomimetics-10-00596.nxml-Table_3-F; biomimetics-10-00596.nxml-Table_4-F
Genes (10): F9 F10 ATP5PF F8 F2 F7 F11 F5 F3 F12
